Paper: PMC11756021
Source: Rummagene, which extracts columns of genes from supplementary tables. Genes are given as human symbols even where the study used another organism, and not in the table's order.

Column: 13578_2024_1337_MOESM1_ESM.docx-1-UCSC_Reference_Name
Genes (5): ATAD3C, CYP27C1, IFIT1, PRKAG2, ZNF154
